Source: Rummagene, which extracts columns of genes from supplementary tables. Genes are given as human symbols even where the study used another organism, and not in the table's order.

Genes (7): ANXA2, COL11A1, COL1A1, COL1A2, COL3A1, SERPINH1, TGFB2
Column: pone.0029483.s003.xls-Summary_of_GO_terms-Unnamed_1; pone.0029483.s003.xls-Collagen_fibril_organization-Gene_Symbol
Caption: to nutrient” (Table 4). The genes included within these GO terms are listed in **Table S2**  Summary of GO terms majorly overrepresented within up- or downregulated genes in the HP diet group. The Table lists significantly enriched GO terms in DEGs. In the first sheet, genes included in each GO term are represented as gene symbols. Details of each GO term are described in individual sheets.(XLS)  Click here for additional data file

Genes (15): ALPL, APOC3, BCKDHA, CCND1, CYP1A1, DUSP1, HMGCS2, HSD17B2, MAP7, PKLR, PTGS2, SLC37A4, SUOX, TFRC, TIMP3
Column: pone.0029483.s003.xls-Summary_of_GO_terms-Unnamed_6; pone.0029483.s003.xls-Rresponse_to_nutrient-Gene_Symbol

Paper: PMC3250443
